Gene lists read by software from the paper's tables and supplementary files (Rummagene). Names were converted to human gene symbols, whatever the organism studied; row order is not kept.

Genes (40): AKAP5 AMPH ANK2 BASP1 CALB1 CHN1 CLTA CPLX1 DNAJC6 DNMT1 DNMT3A DOCK7 EEFSEC EIF4E GAP43 ID1 INPP5F L1CAM MAP1B MAP2 MAP4 NCAM1 NSF NTNG2 RAB2B RABL6 RBM17 RPH3A SH3GL2 SIRPA SNAP29 SNAP91 SNCA SRSF11 STX7 SYN1 SYNJ1 UBE2V2 VTI1A ZWINT
Column: biomedicines-11-00486.nxml--Unnamed_1
Caption: regulation, vesicle release, and membrane trafficking, thereby encompassing the full spectrum of synaptic function (**Table 1**)  A manually curated shortlist of the top-ranked proteins that are downregulated when PHF8 is knocked down in activated neurons showing a functional enrichment of synaptic plasticity and Parkinson’s disease. The full set of hits can be found in Supplementary Table S1. The genes encoding for the proteins that are in bold are known to be potential target genes of PHF8 as per the ChIP-Atlas [19]IDCaMKIIaCaMKK2GAP43CHN1CALB1SNCASYN1NCAM1MAP2MAP4MAP1BBASP1ANK2L1CAMSIRPAAKAP5SYNJ1SH3GL2DNAJC6CPLX1RPH3ARABL6ZWINTVTI1ASTX7EIF4EEEFSECRAB2BNSFCLTAINPP5FSNAP29SNAP91UBE2V2AMPHDOCK7NTNG2DNMT1DNMT3ASRSF11RBM17

Paper: PMC9953648
